Gene lists read by software from the paper's tables and supplementary files (Rummagene). Names were converted to human gene symbols, whatever the organism studied; row order is not kept.

Genes (10): KIR2DS1, KIR3DS1, KIR2DL4, KIR3DL2, NCR3, KIR3DL1, KIR2DS2, KIR2DL1, KIR2DL2, KIR2DL3
Column: biomedicines-11-01672.pdf-0-Receptors

Paper: PMC10296335
